Paper: PMC9468461 (part 2 of 2)
Source: Rummagene, which extracts columns of genes from supplementary tables. Genes are given as human symbols even where the study used another organism, and not in the table's order.

Column: Table_4.xlsx-mapped_uniprot_CST_sites_520-Gene_name
Genes (255): HSPA8, CPT2, NME1, RANBP1, CFL1, PDHX, MTPN, MAOB, SLC25A5, ALDH6A1, COQ3, RPS27A, KMT2D, CBX3, PRDX1, PCNP, TRAP1, THEM4, DHRS4, HADHA, TST, CYCS, ECHDC1, IDH3G, CBR4, ACAA2, IDH1, AUH, HSD17B8, IBA57, VDAC2, GPI, ACO2, ALDH5A1, SLTM, GSTK1, BCKDK, PTGES3, OGDH, AMACR, ALDH4A1, ACADM, IDH2, BLMH, RPS11, NNT, EEF1A1, SSB, HNRNPK, CAPNS1, YARS2, VARS1, ECHS1, SMARCC1, NUDT21, HSPA9, NPC2, ACADS, ABCB7, ACOT2, MCCC1, PMPCA, PPIA, NDUFA7, MDH1, ATP5MG, IARS2, PSMB3, L2HGDH, SUCLG1, COXFA4, KYAT3, INTS4, SLC25A3, RELA, PRDX3, ETHE1, SOD2, ING4, UQCRQ, NDUFS6, ARHGDIA, ALDH7A1, HADH, CREBBP, SDHB, GCAT, TXN, PTGR3, HNRNPU, PSAT1, RPL27, ACSL1, PDIA3, PCBD2, AASS, COX7C, GLO1, AK3, BAZ1B, PDHA1, NDUFV2, HADHB, HIBCH, SCP2, ETFA, PCCA, HSPE1, MCCC2, DBT, NIT2, AKR1A1, HAGH, GLDC, NDUFAB1, PRODH, SMC3, ACSF2, HMGA1, NAA30, PPP2R1A, FH, RPL10A, XPO1, LAP3, PAPOLA, UQCRH, AKR7A2, SPTBN1, ADSL, ACTR2, NUCLEOLIN, PGK1, HSPD1, CSRP1, RPN1, PRDX5, NAA50, RPSA, LMNB1, STOML2, LMNA, SLC25A24, ALDH2, RNF40, CS, NDUFV1, CAT, CACYBP, NDUFB3, NCOA2, ATP5F1C, DLST, HSD17B10, GPT2, ARPC3, IVD, CISD1, LACTB, NDUFA10, FASN, MDH2, UQCRB, NIPSNAP1, HMGB1, VDAC1, MLYCD, SUCLG2, TKT, RPL11, GOT2, NDUFS1, MEAF6, EP300, NDUFA5, HSP90AB1, ACADL, YWHAZ, NPM1, PPIF, OXSM, HIBADH, FAF2, CLYBL, ACAT1, PIP4K2A, DCPS, STIP1, UQCRC1, ETFB, YWHAE, AGFG2, TCP1, SDHA, COX4I1, PPA2, ALDH1B1, CAP1, ALS2, MSRA, FLAD1, THRAP3, BCL9L, DSTN, VDAC3, PSMD1, ANXA2, AIFM1, NDUFA2, MECR, WDR33, SARDH, PSMA2, ETFDH, COX5A, GPX1, ABAT, CRAT, UQCRC2, SOD1, JADE2, DLAT, HSP90AA1, RPL35, TOP1, ACAD8, PSMA6, TPR, TRIM33, GLUD1, UGP2, PDHB, VBP1, CALR, MCU, EEF1G, PMM2, ACLY, CYB5A, SPTAN1, MOCS1, ALDH1A1, NDUFA9, MED6, ANXA6, DLD, ANXA5, EXOC3, ACOT13, NUP133, CCT4, ACADVL, DOCK7, LACTB2, HMGCL

Column: Table_4.xlsx-new_detected_ace_Pro_710-Gene_name
Genes (669): DCTN6, PIP4K2C, TCEAL3, CORO2B, BAG5, ARVCF, NLRX1, FUS, SYN1, RPH3A, PELP1, H1-2, VAPB, LSAMP, GAP43, SNRNP40, SLC8A2, CPEB3, GRM7, KRT15, ADPRH, AHI1, PDXP, FAM162A, ITGB8, PDK2, ACTN2, RAMAC, ATP5PF, COIL, PRKACA, SNX6, GSTM5, TPD52L2, CDC50A, COX7B, HIRIP3, GRIA3, CORO1B, CADM3, TLN2, SH3GLB2, SMPD3, CASK, PDK3, TAF11, RAB31, PFKM, PAFAH1B2, SORBS1, UAP1L1, GDA, PALS2, ATRN, TRIM32, DPYSL4, GGPS1, CRK, ABI1, SCN2A, CLCN6, DIRAS1, DOCK4, DARS2, SLC4A4, NWD2, SNX27, SIK3, ARPC4, PRELID3A, ACTR10, ATP5PO, PJA2, NARS1, TSGA10, FN3K, RAB5A, IPO7, DHX38, TSR2, GARS1, MMUT, COASY, SMDT1, ATG4B, MAPK3, NDUFC2, DAG1, RAB9B, TNPO1, ACSL6, IGSF8, GPM6A, GABBR2, MAP1A, THRB, RIDA, GRIN1, TAGLN3, PREX1, NCALD, GPRIN1, CPNE4, PPP1R14A, PGM3, HSPG2, TSPAN2, RAP1GAP, PTP4A1, PFDN1, NMRAL1, SPECC1, ADAM22, AP3B2, GNB2, CARS2, CPNE7, ERCC1, DYM, PPP2R5B, HIP1R, CETN3, MYEF2, TUBB4A, NMNAT2, TARS3, GNAL, MFN2, SULT4A1, RTCB, NUP205, WBP2, SLC6A11, RHOB, GNG2, SMARCE1, CTBS, NCK2, IARS1, RPL28, H2AZ2, MAPRE2, ILF2, DYNC1I1, WASF1, ZDHHC8, STX1A, ATP6V1H, STX2, APP, ELOC, OXR1, RANBP10, SUGP2, PRPSAP1, UBXN6, PLCB1, GPD1L, NAP1L5, USP24, SKP1, GRM3, SLC1A2, SNX12, UBA3, KANSL3, GUCY1A2, IPO5, AJM1, SYN2, CPLX1, ARL6, DLG3, HNRNPR, HELLS, ARPC5L, ZNF207, ATAD1, ERH, CAMSAP3, TOM1L2, CUEDC2, PSMD8, ERMN, CZIB, ADPRS, AP3D1, NDUFB7, KCNIP2, CLIC5, FXYD7, NYAP1, ANP32B, GNS, PPP1R7, NDRG1, COPS3, NRCAM, CD82, ADSS1, KRT2, LYSMD1, DCTN3, MAP6D1, NRXN1, H1-4, USP4, RABGGTA, PPP3CA, LRP1B, CAB39, CACNB4, GFAP, CTBP1, NAXE, ABHD6, KCNB1, KPNA6, VPS50, DLG2, SIRT5, S100A8, RAB11B, SHFL, GNG13, PSMD6, PALM, ZC3H13, UQCC2, SEPTIN9, ATP1B2, ARSJ, KCTD16, PTPN5, AP2A2, TP53BP1, TMOD2, NPTN, ANP32A, NDUFA8, SYT7, BAIAP2, PSAP, SYP, CD47, HERC4, MTCL3, RPL18, FAHD2A, NTM, ATP5MF, NDUFAF6, CSDC2, SYNJ1, EPB41L2, SEPTIN5, SBF1, DGKB, HM13, NDUFAF7, GPR37L1, POLD3, GDAP1L1, FBXO11, ADD2, NUDT4, SMIM29, H2BC11, RANBP6, UCKL1, MTARC2, NIPSNAP3B, CRTC1, DNAJB2, GDPD1, HOMER2, MARS1, RARS1, SV2A, PCYOX1, APMAP, GNAS, ATP5PD, PAK1, ANK3, SLC35A4, HNRNPUL2, KCTD2, SPTBN4, KHDRBS3, KHDC4, SFR1, PTPN22, CADM1, WDR47, HEXB, JMY, BSG, TOM1, TIMM10, PPP3R1, PTPA, CPLX3, ARGLU1, SLC6A1, NSFL1C, NPAS2, SNX4, ATXN7L1, CAP2, GPM6B, HOMER1, CMC2, CCDC127, RIC8A, H3-3A, MRGBP, RAB5C, DCTN2, OGA, SYT1, BRSK2, SEPTIN2, RHOG, H2AZ1, MAGOHB, ISYNA1, KLC4, ARRB1, LGI1, PRXL2A, PPP2R5D, SUMO3, H2BC3, ATP6V0D1, MAPK8IP3, ARSB, BRSK1, SPARCL1, CUX2, ATP5ME, AKT3, CADPS, SAP30BP, RABGAP1L, UCHL1, NECAP1, CLCN3, EMC1, EEF1AKMT2, ABR, PACS1, SNRNP35, MAP2K1, RNF214, DHODH, BIN1, PHLDA3, GRIA4, ACYP2, EXOC6B, ASRGL1, PAXBP1, SRGAP2, CD200, SH2B1, BICRAL, ACSL3, H1-1, EPB41L3, BORCS5, PHACTR1, GUK1, STUB1, KCNIP4, NDUFA3, H2AJ, MRPL53, ATP6V1C1, THNSL1, CEP41, TCEA1, CP, PLCB4, BSN, NUDT13, PTPRN, ATP6V1D, FN3KRP, LIAS, PPP5C, MADD, CRMP1, SPTBN2, SCG2, LEO1, SMPDL3B, MPP1, FLYWCH1, GPRASP1, TOMM5, CIPC, CPNE5, HCN1, EIF5B, SLC25A23, PRXL2B, CAPN5, LIMS1, RPS10, GNB1, PTPRZ1, TUBAL3, TOMM40, OMG, NOC3L, PHYHIPL, AP3S1, SLC30A9, CACNG8, THY1, SEPTIN11, ASPA, EPB41L1, NIT1, H2AC12, SEPTIN7, MGLL, TMOD1, SYNGAP1, NCAM1, AKR1E2, COG3, LY6H, MAIP1, CLDN25, VAMP2, RAB39B, HAPLN1, MT-ATP8, ADD1, PPTC7, VWA8, GET3, GRIA2, PDPR, H4C1, MTREX, KIAA0513, APC, CNTN1, PFAS, ADD3, RAB3A, ASPHD2, PHYHIP, CCDC136, AAK1, CORO1A, SYT2, PSME3IP1, HINT3, DNM1, SH3BGRL3, ALCAM, CYB5R1, CTSD, NBEA, PTRHD1, NRXN3, MTMR1, DPYSL3, TNRC6B, NUCB1, CSNK1G1, PPFIA3, SCCPDH, KRT76, RHOA, WDR37, ACTR1A, RILPL1, PHF24, GNAZ, RPS27, PCDHGC5, RAPGEF2, PFN2, MT3, SV2C, TYW1, USP15, SAMM50, GLRX2, LANCL2, PMCH, TMEM35A, SRR, C2CD5, MPP2, DCTN4, CNOT1, SELENOW, TSNAXIP1, FDX2, DNAJC6, SMAP2, SFXN5, HAPLN2, SLC2A3, RPS28, NT5M, TIMM50, SEPTIN3, RAB1A, AP3S2, MAPK1, PITPNM2, DMXL2, ATP5F1A, MSRB2, MARCKS, MAG, NEFL, RTN4IP1, NCDN, RGS7, ATP1B3, CMYA5, RAB3C, ITGA7, ITFG1, MRTFB, MACROH2A1, FNBP1L, APOE, CPNE6, TIMM9, ADGRL3, DHRS7, CDC42, CCSAP, MACROH2A2, FAM169A, PSMD5, RAB23, MLLT3, ATP5IF1, MPP7, SRCIN1, PPP2R5E, MTX2, PRKAR1A, SEPTIN6, RAP1B, CEND1, BASP1, TAF2, UBE2E3, SIRPA, GFER, SRC, STK25, RASAL1, RAP1GDS1, MCTS2, GABRB3, GNAI2, GATD3, EIPR1, NEGR1, GNB5, UTY, TRIM9, PRKCE, PPME1, RTN1, GOLGA4, DNAJB4, ATXN10, NPM3, PREB, SHANK2, SNAP25, MLLT6, GAD1, H2AX, TPRG1L, DCLK1, ERLIN2, TUBG1, OPCML, CBR3, SNCB, ATP5F1E, NFASC, RPL18A, GGCT, MAP4K5, GJA1, UBE3B, CHMP4C, MRPS10, FKBP2, SRI, RAB6B, KCNIP3, PRKCB, RTN3, GBA2, HACD3, CBFB, GNAO1, SLC4A10, PTPRD, SV2B, NOVA2, AP2S1, PI4K2A, RIOX2, GLYR1, HEPACAM, ATP5PB, LNPK, KCTD12, SCAI, VAT1L, ERBIN, CPLX2, SNAP91, DNAJC10, UBE2V2, DLGAP3, MTRES1, PPP2R5A, ABHD10, CLEC16A, MLST8, CERT1, CALB2, PRKRIP1, TNR, PREPL, ANKS1B, BTBD8, GRAMD1B, CPT1C, RUFY3, VCAN, TRMU, EIF1AX, SEPTIN8, PDE1A, HYPK, AGRN, SLC3A2, XPO7, LRRC8B, TSLIG3B, FLOT1, ADCY2, ATP5F1B, HIP1, TARS1, BCAT1, UCK1, PCDH19, NDUFB1, EFHD1

Column: Table_4.xlsx-mapped_CST_Pro_432-Gene_name
Genes (426): RASA2, CLDN11, TNC, CLASP2, CKM, TOX4, PLCL2, MAPK10, CSTB, RPN2, SLC25A1, OGT, SLC25A12, ATP6V0A1, PPIG, HNRNPH1, ATP1A3, PPM1A, DPYSL5, AIMP1, TXNRD2, OSBPL1A, PAXIP1, MAP6, SLC27A4, CHD8, BRPF1, VPS45, RPS17, GLTP, ATP1A2, CAMK1D, NUBPL, ITPR1, IQSEC1, ATP2B3, PCMT1, PSMA1, RPS15A, BRPF3, ATP2A2, CDC42BPB, NFIC, KRT1, ACSF3, SULT1C2, CAMK2G, CTNNA1, FAU, MGST3, ZMYM2, RPL17, TPPP3, COX17, IMPA1, THOC5, CYC1, MYO5A, NEXMIF, ATP6V1A, CACNA2D1, ZMYND8, QDPR, PRCC, TEF, PSD3, ACTBL2, FERMT2, VSNL1, SHMT2, TF, TAX1BP1, USP5, PSMB2, OSBPL9, YTHDC1, PNPO, ADAR, PAK3, CAMKV, ANK2, BRD2, DLG4, PRKAR2A, PSPC1, MARCKSL1, PRKAR1B, BRD1, AGPAT5, SAR1A, ATP2B4, CPSF6, DNAJB6, GPHN, ARHGEF10, ARF3, SH3GL1, HDHD2, SYNE1, ABCE1, SRFBP1, RAB8A, FBLL1, CAMK2A, EHD4, SPG7, DDX6, RSF1, TCEAL5, KDM6A, ACO1, NEFM, NDUFA13, PRPS2, ANKFY1, KIF21A, EIF4A2, DPYSL2, RPLP0, GNAI1, CKB, CBS, SNCA, CA2, TKTL2, YWHAH, RPL19, GSTZ1, CYFIP1, MBP, ALDH18A1, PEBP1, DKC1, DDAH1, MAPRE3, PURA, NDUFB10, CLIP2, ACTA2, MKLN1, DNAH5, TFG, GSTA4, LYPLAL1, TUBB3, SPTB, RPS24, NOP58, AGAP3, TJP1, DTYMK, STK24, RBM33, PPP1CC, PSMD11, SLC12A5, NDUFS5, DYNLL2, PTK2, PCLO, CCT5, PPAT, CAPZA2, ZNHIT1, UBE3A, SF3B3, ROCK1, COPA, ALB, TPT1, FABP5, ACTB, MPI, SEC13, SYNPO, FARSB, RHEB, STRAP, NDUFS4, EXOC1, MRPL13, ADRM1, NAMPT, NHERF1, ERC2, RPL22, PSMB5, DYNC1LI1, HARS1, AP2M1, GOT1, GLUL, TMED10, YLPM1, MTX1, RUVBL2, RPL32, OTUD4, NAPB, SRSF4, MAP4, SFXN3, AGL, ITPKA, MTHFD1, STARD10, RIC1, PGP, KCNMA1, DLGAP2, UPF1, INPP4A, DNAJC11, SH3BGRL, RPS12, HK1, ALAD, LUZP1, WARS1, PFKL, DTD1, ITPA, ADK, ARL6IP1, DPP3, CRYM, CTNND1, ME3, CNP, LYRM4, PYGB, CNOT12, PSIP1, PLP1, DEK, REEP5, CTNNA2, STXBP1, TPM1, BZW1, NDRG2, BBS4, ARID1B, IDH3B, PGAM2, OGDHL, TOMM70, ROCK2, RHOT2, MAPK8, SORD, LARP4, CALB1, PPP2R2A, DNM3, ARPC1A, DOCK6, MRPS35, SELENBP1, NUCKS1, PHKB, NDUFB9, NDUFAF4, PRDX2, LONP1, ELOB, DGLUCY, COQ6, PLPBP, PSMD14, HMGN3, GLRX5, ZNF512, RALBP1, DPP6, PRKAR2B, PACSIN1, GLOD4, AP2A1, NAPG, DHX16, SPAG7, SEC31A, ABCB8, CCDC90B, EEA1, NEBL, MAP4K3, OXNAD1, NT5DC3, MYH11, MYO1D, DDOST, TPP1, SH3GL2, PYGM, NRXN2, SEC14L2, ATP6V1B2, SLC1A3, MAP2, BCAS1, RAB1B, SORBS2, MRPS9, RRP9, RAC1, PRKCG, RALA, NRGN, DGUOK, DCTN1, RBBP9, NDUFB4, ALDH1L1, SUGT1, TTC33, RASGRF1, MLLT1, DBN1, AFG3L2, MAPRE1, EHD1, ATP6V1E1, ATP1B1, DDX23, GRIN2B, GAD2, UQCRFS1, BRD3, SLC25A4, GPS1, STX1B, TRAF3, DUS3L, DDAH2, MIA3, ATE1, RAI1, NDUFS3, SIRT2, PCP4L1, GSTM1, PARS2, PADI2, CLIP1, LETMD1, CAMK2B, CCDC51, CAVIN2, COX6C, LYPLA2, THOC2, ARHGAP5, ARHGEF7, MYH3, PI4KA, KRT5, DNPEP, AK1, PIK3R4, MLEC, NDUFV3, TUBA8, APIP, DLGAP4, RAPH1, NEFH, CUL4B, CAMK4, RAB14, CTNND2, TSFM, TPM3, ADH5, FTSJ3, MOBP, SF1, ILDR2, LRRC8A, YEATS4, GOLGB1, SNRPD2, GMFB, PCBP2, STXBP3, OXCT1, NFIA, ESF1, PPP2CA, CBX1, CADM2, PTPN11, VPS35, WDR11, RYR2, MAP2K4, NDUFA12, CCNYL1, YWHAG, ENSA, PSMA5, GNA11, ATP2B1, MAP1B, FDXR, FABP3, TPPP, GPD2, NPEPPS, NIPSNAP2, MAP7D2, SPR, NAPA, THUMPD1, CARS1, BPNT1, AMPH, NCKAP1, ATP2B2, HSPA12A, IDE, AP1M1, COPS2, DNAJC19, HSCB

Column: Table_4.xlsx-mapped_uniprot_Pro_106-Gene_name
Genes (102): RALYL, NDUFS2, AK4, STMN1, ATL1, GMPR2, DOCK10, NIF3L1, SUMO2, SGTA, DNAJC5, PHF5A, EIF3D, CLTB, DNAJA2, ANLN, RPL37, KAT6B, XAB2, KIF2A, PAFAH1B1, NAXD, ECI1, ECI2, SUGCT, FHL1, COTL1, HARS2, RNPEP, ANAPC7, GTF2F2, MED12, THOP1, CDK5, DYNLL1, KANSL1, NADK2, MORF4L1, UBE2M, CRYAB, SF3A1, PUF60, CSNK2B, TUBB4B, JADE1, SNU13, ARID1A, PKM, KAT6A, KANSL1L, MPC2, PFDN5, JADE3, ILF3, INA, GSN, SSBP2, SRSF5, RANBP3, TRERF1, PLEC, BOD1L1, PHGDH, RACK1, GDAP1, NUDC, WAC, EWSR1, PFKP, PIP4K2B, KAT7, RBBP6, PFN1, CHAMP1, PTPRN2, CSDE1, DCPH1, HNRNPC, ARFGAP1, CLIC4, SRSF3, HP1BP3, AKT1, MSL1, CD2BP2, DDX39B, BRD4, SUB1, KHDRBS1, U2SURP, HNRNPA0, UBE2N, VPS4A, CLTA, ARIH1, AHCYL2, COX6B1, LARS2, MAML1, WAPL, AFDN, NAE1

Column: Table_4.xlsx-mapped_uniprot_CST_Pro_570-Gene_name
Genes (564): CBR4, TUBB2A, HIBCH, DIS3, MEF2D, RNF40, FAF2, LAP3, TUBB, RPL7A, NAA30, XPO1, CYB5A, ECH1, PCBD2, DSTN, ADSL, HSPA8, HNRNPA1, ATOX1, UBA2, RPL10A, SSBP1, TPR, PURB, LYPLA1, HAGH, BAZ1B, TPP2, PSAT1, UQCRC2, VAPA, ASL, GRPEL1, SOD1, HDAC1, DDX5, YWHAB, PGAM5, VBP1, SLC25A3, USP14, C1QBP, MEAF6, CRIP2, HNRNPU, ING4, COXFA4, GCAT, BCLAF1, PDHX, CACYBP, GSTK1, PTMS, ACTN4, MPST, YWHAZ, ALDH1L2, EEF1A1, CISD3, MRPS26, RANBP2, PSMD7, CLTC, SMCHD1, CAND1, HSP90AB1, ACO2, MTAP, RPS4X, ACLY, CCT2, DDX42, ETFA, ALDOC, MOCS1, PRDX1, SMARCC2, EIF3L, PHIP, DLST, COX7C, TECR, HSP90AA1, ETHE1, AHCYL1, NDUFS1, CAP1, LASP1, PSMA4, NPC2, ACSS2, UBE2L3, STIP1, LACTB, IVD, CCT3, PMM2, HSPH1, NIT2, AUH, RPL12, CLPP, ACAD9, AGFG2, RPS11, HIBADH, PSMC4, ACTR3B, CS, SARNP, IDH2, LDHB, MDH1, PPA2, UBA1, SAFB, UBR4, FLII, INTS4, HSD17B8, DCPS, SYNCRIP, RPL4, PPM1G, RPLP2, ATIC, RUVBL1, BPHL, CYFIP2, NAP1L1, PRR12, HMGB1, MAT2A, UQCRB, ANXA6, DARS1, CFL1, LMNA, DOCK7, TST, ACOT13, PPIF, ZFR, HDGF, LDHA, HUWE1, UQCRQ, NME1, KYAT3, BLMH, PSMB3, CCT6A, PHB2, ALDH1B1, TRIM28, DECR1, DNAJA1, SAT2, ECHDC1, ZC3H18, PDIA3, CLYBL, AIFM1, PSMA3, FLAD1, CCT4, PPP1CA, SDHA, RPS27A, DHX9, PRPF40A, FH, RPS19, TMLHE, GLS, TRIM33, ARPC3, HSD17B4, ABCB10, MED1, SRSF1, YWHAQ, NDUFB6, ALDH1A1, RPL7, PSMA2, MECP2, HSPA9, NDUFAB1, PGK1, MRPS22, LARS1, NDUFA2, NSF, CYB5B, TIAL1, DAZAP1, AK3, ANXA2, ACAA2, SLTM, PRRC2C, TUBA1A, MTPN, DHX15, MAPT, USP7, EP400, RELA, FASN, EEF2, ITGB1, TPI1, EIF5A, MLYCD, MTPAP, TUBA4A, ABAT, NDUFA10, FKBP4, SF3B1, SMAD4, TOP2B, CBX3, ATP5F1C, GSR, HSPE1, PPIA, RPS2, RSL1D1, ACOT2, NUCLEOLIN, KHSRP, KMT2C, AKR1A1, PRDX5, PRDX6, MSRA, TUFM, FKBP1A, HADH, BCL9L, NDUFA7, PABPC1, PDCD6IP, SQOR, HNRNPL, CORO1C, SACM1L, NIPSNAP1, PRODH, ARHGDIA, ACADVL, EXOC3, L2HGDH, LACTB2, HSPD1, KARS1, ALDH9A1, PSMD1, ARPC2, PDHB, NDUFB3, PPA1, ALDH7A1, FSCN1, TADA3, ERC1, BCKDK, CALR, PSMA6, RPL35A, ST13, IDH3G, RPL35, SUCLA2, GOT2, ACADM, EIF3A, SACS, RPS21, AMACR, GPI, PIP5K1C, ALDH4A1, PAPOLA, FLNA, FECH, MTHFD1L, TCP1, COX7A2, THRAP3, RBM25, COX5A, DNM1L, ACADS, ACADSB, AKR7A2, CAT, CCT7, MCUR1, ATAT1, HSPA4L, RPS7, RPS3, CHCHD3, RPS3A, ALDOA, MAOB, PRDX3, VDAC2, AASS, VCL, TSN, THEM4, IBA57, HPRT1, ACAT1, EPRS1, BRD8, GART, PNN, GLUD1, IARS2, PITRM1, SUCLG2, CMPK1, PAICS, NUDT21, LMNB2, SMARCC1, GABARAPL2, NOLC1, GTF2F1, UQCRC1, VDAC3, CTSB, ESD, PPIB, PTMA, PMPCA, MDH2, OPA1, NACA, TXN, SET, MACROD1, MCU, RPSA, TKT, HSPA4, JADE2, TRAP1, PCCB, SPTAN1, ACSF2, UGP2, MYH9, PBRM1, UQCRH, ALDH2, CAPNS1, GSTP1, CTTN, CUL2, IMPDH2, CYCS, IMMT, COQ3, CSRP1, PDAP1, CAPZB, PCNP, WDR1, ARCN1, TUBB2B, EEF1B2, PRPF40B, PTGES3, GDI2, OCIAD2, NDUFA9, GLO1, OGDH, SLC25A5, GPX1, NUMA1, MCCC2, VDAC1, REXO2, AARS1, GLDC, CSE1L, SRRM2, FEN1, ACTR2, PGD, WRNIP1, LTA4H, ACTR3, ACOT7, KMT2A, DHRS4, MCCC1, YWHAE, NDUFV1, STOML2, HSD17B10, ACSS1, EEF1A2, ACSL1, SNX2, ALS2, MRPL12, HMGCL, RANBP1, DLAT, RTN4, PFDN6, USO1, MSN, ACADL, SND1, AKAP8L, RPL31, RPL3, MACF1, RBM14, HINT1, NCOA2, HNRNPA3, EP300, SAE1, HNRNPA2B1, VARS1, HSPA5, LMNB1, KMT2D, VCP, HADHA, RPL11, GCDH, HMGCS1, TCF20, CANX, DDX46, ALDH6A1, EIF2S2, SNX5, TMSB10, ECHS1, TALDO1, HMGN2, RAN, RPS13, WBP11, VPS29, NPM1, NAA50, CCT8, NDUFS6, RPL27, TOP1, NONO, HNRNPAB, EIF4G1, SLC25A11, RPS5, SCP2, PTGR3, ATP1A1, PDCD5, PPID, EXOC2, HDAC2, DLD, RIGI, WDR33, SOD2, DDX1, DYNC1H1, IDH1, OLA1, COX4I1, BCKDHA, CFL2, AP2B1, EEF1G, CAMK2D, SP3, RARS2, TCOF1, ABCB7, PNPT1, MATR3, PDHA1, CREBBP, SLC25A24, CISD1, SIN3A, MED6, SARDH, PLS3, IDH3A, SUCLG1, PCCA, SPTBN1, PSMD2, P4HB, PIP4K2A, NUP133, RPN1, CPT2, MYB, PARK7, PSMA7, CTNNB1, NNT, ALDH5A1, GPT2, TAGLN2, FAHD1, NDUFV2, ACAD8, ETFDH, GDI1, BCL11B, ATP5MG, NAP1L4, OXSM, HNRNPK, NDUFA5, PGM1, SFPQ, EZR, HADHB, DBI, CRAT, HSP90B1, FKBP3, DDT, YARS2, MECR, DBT, ENO2, SSB, ANXA5, PGAM1, NSD3, HMGA1, SMC3, GAPDH, HNRNPM, AP1B1, MYH10, ACTN1, SDHB, YARS1, ACAD10, PPP2R1A, EIF3C, PITPNA, ETFB
